Gene lists read by software from the paper's tables and supplementary files (Rummagene). Names were converted to human gene symbols, whatever the organism studied; row order is not kept.

Genes (12): ALDH1A1, FEN1, TP53, KAT2A, ADRB2, MAPK1, IDH1, OPRK1, PKM, VDR, GBA1, PPARG
Column: ci2c00814.nxml--target
Caption: all 15 targets of the dataset, using only default settings without any target-specific optimizations (**Table 1**)  Quantitative and Systematic Evaluation of apo2ph4 using the LIT-PCBA DatasetADRB2ALDH1ESR_agoESR_antFEN1GBAIDH1KAT2AMAPK1MTORC1OPRK1PKM2PPARGTP53VDR

Paper: PMC9832483
